Paper: PMC8511489
Source: Rummagene, which extracts columns of genes from supplementary tables. Genes are given as human symbols even where the study used another organism, and not in the table's order.

Column: Table_1.docx-0-Symbol
Caption: with primers synthesized by Sangon Biotech (Sangon, Shanghai, China). Primer sequences are listed in **Table S1**  Click here for additional data file
Genes (7): CCL2, CXCL10, CXCL11, CXCL9, CXCR3, GAPDH, IL6
